Paper: PMC2914640
Gene lists read by software from the paper's tables and supplementary files (Rummagene). Names were converted to human gene symbols, whatever the organism studied; row order is not kept.

Column: 1471-2199-11-47.nxml--Gene_name
Caption: be common to multiple analyses, and 12 annotations were common to both experiments (Table **9**)  Gene annotations common across multiple experiments and analysis groupingsgene annotationACTG1API5ARHGEF7ATP6V1FBRI3/RRAGACALM1/CALM2/CALM3CLTACOPS6COX7A2LCOX7CCSNK2B/LY6G5BEEF1A1EIF1GPAA1GPX4HINT1HIST1H2BCLDHBNDUFS5PFDN1PPP2CBPSMD2RPLP1RPS14RPS27A/ubiquitinRUVBL2SARSSPAG7SSR2SUI1VPS72
Genes (9): GABRA4, ALG9, GABRE, GAPDH, RPL13A, GABRA1, GAD1, GABRD, GABRG2

Column: 1471-2199-11-47.nxml--Unnamed_2
Genes (23): TTC1, CLTA, COPS6, UQCRH, SSR2, RPL10, ATP6V1F, SPAG7, VPS72, RPLP1, COX7C, GPAA1, NDUFA2, HAX1, PPP2CB, PFDN5, ATF4, PSMD2, COX7A2L, HINT1, GPX4, INPP5K, GP2

Column: 1471-2199-11-47.nxml--Unnamed_0
Genes (25): NDUFS5, ACTG1, CLTA, API5, ATP6V1F, RUVBL2, COX7A2L, COPS6, SPAG7, SSR2, RPS14, GPX4, GPAA1, LDHB, PPP2CB, ARHGEF7, PFDN1, PSMD2, RPS27A, EEF1A1, EIF1, COX7C, HINT1, RPLP1, VPS72
